Paper: PMC12948424
Gene lists read by software from the paper's tables and supplementary files (Rummagene). Names were converted to human gene symbols, whatever the organism studied; row order is not kept.

Column: jci-136-196108-s055.xlsx-Supplemental_Table_1-Unnamed_6
Genes (450): A2M ABCA6 ABCA8 ABCC9 ABI3BP ACAP1 ACKR1 ACSBG1 ACTA2 ACTG2 ADAMTS5 ADCY4 ADGRF5 ADGRL4 ADH1B ADIRF ADM AEBP1 AIF1 AKAP12 ALOX5AP ANGPT2 ANGPTL1 APOC1 APOD APOE AQP1 AQP3 AQP5 ARHGAP15 ARHGAP30 ARL4C ATP1B1 ATP6V1B1 AZGP1 BATF BCAM BCAN BICC1 BIRC3 BST2 BTNL9 C11orf96 C1QA C1QB C1QC C1R C1S C1orf162 C1orf56 C3 CA6 CALD1 CALML3 CALML5 CAPN3 CAV1 CAVIN2 CCDC80 CCL1 CCL13 CCL17 CCL18 CCL21 CCL22 CCL27 CCN1 CCN2 CCN5 CD14 CD163 CD1A CD1B CD1C CD1E CD2 CD248 CD36 CD37 CD3D CD3E CD3G CD40LG CD48 CD52 CD53 CD69 CD74 CD96 CDH5 CFD CFH CHRDL1 CILP CLDN10 CLDN5 CLEC10A CLEC14A CLEC2D CLEC3B CLU CNN1 COL12A1 COL14A1 COL15A1 COL16A1 COL17A1 COL18A1 COL1A1 COL1A2 COL3A1 COL4A1 COL5A1 COL5A2 COL6A1 COL6A2 COL6A3 CORO1A COTL1 COX4I2 COXFA4L2 COXFA4L3 CP CPE CPM CPVL CRIP1 CST3 CST7 CTHRC1 CTSK CTSW CXCL12 CXCL14 CXCL8 CXCR4 CYBA CYBB CYTIP DCD DCLK1 DCN DCT DEPP1 DMKN DNER DPT DSC3 DSG1 DSP DST DUSP2 DUSP4 EBF1 ECSCR EDN1 EDNRA EFEMP1 EGFL7 ELN EMCN EMP3 ENG EPAS1 ETS1 EVI2A EVI2B EVL F13A1 FABP4 FABP5 FASN FBLN1 FBLN2 FBN1 FCER1A FCER1G FERMT3 FGF7 FN1 FOLR2 FOS FRZB FSTL1 FXYD1 FXYD3 FYB1 GIMAP4 GIMAP7 GLIPR1 GMFG GNG11 GOLGA8A GPC3 GPIHBP1 GPM6B GPR183 GPX3 GSN GUCY1A1 HCST HES1 HLA-DMA HLA-DPA1 HLA-DPB1 HLA-DQA1 HLA-DQA2 HLA-DQB1 HLA-DRA HLA-DRB1 HLA-DRB5 HSPA1A HSPG2 ICAM2 ID1 ID3 IFI27 IFI44L IFI6 IFITM1 IFITM3 IGF1 IGFBP4 IGFBP5 IGFBP6 IGFBP7 IKZF1 IL1R2 IL2RG IL32 IL7R IRAG1 ISG15 ISLR ISYNA1 ITGA7 ITGB2 JAML JUN JUNB KCNN4 KCTD12 KIT KLF5 KRT1 KRT10 KRT14 KRT15 KRT16 KRT17 KRT18 KRT19 KRT2 KRT5 KRT6A KRT7 KRT79 KRT8 KRTDAP LAMB2 LAPTM5 LAT LBH LCK LCP1 LGALS1 LGALS2 LGALS7B LGI4 LIFR LIMD2 LIME1 LIMS2 LMOD1 LPAR6 LRP1 LRRC26 LST1 LTB LTBP1 LTBP4 LUM LY6D LYVE1 LYZ MARCO MCAM MEF2C MFAP4 MFAP5 MFGE8 MGP MGST1 MLANA MMP12 MMP2 MMRN1 MNDA MRC1 MRC2 MS4A4A MS4A6A MS4A7 MSR1 MT1M MT1X MT2A MUCL1 MXRA8 MYH11 MYL9 MYLK NEGR1 NEXN NHERF2 NNMT NOSTRIN NOTCH3 NOVA1 NPDC1 NR2F1 NR2F2 NR4A2 NTRK2 NTS OSR2 PCOLCE PCSK2 PDGFRA PDGFRB PECAM1 PERP PI16 PIP PLA2G2A PLAC9 PLEK PLEKHH2 PLN PLP1 PLPP3 PLVAP PMEL PODN PODXL POSTN PPP1R14A PPP1R1B PROX1 PRRX1 PTGDS PTGER4 PTGFR PTGIS PTPRB PTPRC PTPRCAP PTPRS RAC2 RAMP2 RAMP3 RAPGEF3 RARRES2 RERGL RGCC RGS1 RGS5 RNASE1 ROBO4 ROPN1B RRAD RUNX1T1 S100A1 S100A14 S100A2 S100A4 S100A7 S100A8 S100A9 S100B SAA1 SAMSN1 SAT1 SBSN SCARA5 SCGB1D2 SCGB2A2 SEMA3C SERPINB4 SERPINF1 SERPING1 SFN SFRP1 SFRP2 SHANK3 SLA SLC12A2 SLC2A3 SLIT3 SLURP1 SNCG SNORC SOD3 SOX18 SPARC SPARCL1 SPI1 SPINK5 SPOCK2 SPP1 SPRR1B SRGN STAB1 STAC2 STEAP4 STK17B SVEP1 SYNPO2 TACSTD2 TAGLN TBC1D10C TBX2 TFF3 TFPI THBS2 THRSP THY1 TIMP1 TIMP2 TIMP3 TINAGL1 TM4SF1 TNF TNFAIP2 TPM2 TRAF3IP3 TRAT1 TRPM1 TSPAN7 TXNIP TYR TYROBP TYRP1 VCAN VGLL3 VIM VWF WFDC1 ZEB2 ZG16B
